Paper: PMC6611489
Source: Rummagene, which extracts columns of genes from supplementary tables. Genes are given as human symbols even where the study used another organism, and not in the table's order.

Column: fcell-07-00116.nxml--Protein
Caption: al., 2015. m6A in mRNAs and lncRNAs can be installed by two independent complexes (**Table 1**)  Human m6A proteinsWritersMETTL3METTL14METTL16ErasersFTOALKBH5RegulatorsWTAPVIRMACBLL1RBM15ZC3H13Direct readersABCF1eIF3HNRNPA2B1IGF2BPsYTHDC1YTHDC2YTHDF1YTHDF2YTHDF3Indirect readersFMR1HNRNPCm6A repelledELAVL1G3BPs
Genes (20): ABCF1, ALKBH5, CBLL1, ELAVL1, FMR1, FTO, HNRNPA2B1, HNRNPC, METTL14, METTL16, METTL3, RBM15, VIRMA, WTAP, YTHDC1, YTHDC2, YTHDF1, YTHDF2, YTHDF3, ZC3H13
